Paper: PMC12177717
Source: Rummagene, which extracts columns of genes from supplementary tables. Genes are given as human symbols even where the study used another organism, and not in the table's order.

Column: DataSheet1.docx-3-Gene
Genes (6): ADGRL3, GABRG1, HERC6, PPARGC1A, SNCA, SPP1
